Paper: PMC7590701
Gene lists read by software from the paper's tables and supplementary files (Rummagene). Names were converted to human gene symbols, whatever the organism studied; row order is not kept.

Column: 13287_2020_Article_1976.nxml--Gene
Caption: Total RNA was extracted from 5 × **1**  qPCR primer sequencesTJP1TJP2TJP3JAM1JAM3CLDN5CLDN6CLDN7CLDN11ACTN2E-cadherinROCK1RUNX1GAPDH
Genes (13): ACTN2 CLDN11 CLDN5 CLDN6 CLDN7 F11R GAPDH JAM3 ROCK1 RUNX1 TJP1 TJP2 TJP3
